Gene lists read by software from the paper's tables and supplementary files (Rummagene). Names were converted to human gene symbols, whatever the organism studied; row order is not kept.

Genes (8): CCL26 IL5 CCL22 IL5RA CCL17 B2M TBP IFNG
Column: pone.0186546.s001.docx-0-Gene_name
Caption: after normalisation, and log2 transformed prior to statistical analysis. Primer sequences are listed in **S1 Table**  Primers sequences and amplicon lengths used in gene expression analysis.(DOCX)  Click here for additional data file

Paper: PMC5640243
